Source: Rummagene, which extracts columns of genes from supplementary tables. Genes are given as human symbols even where the study used another organism, and not in the table's order.

Genes (6): RAF1, JAK1, RPS6KA4, ILK, RPS6KA3, ARAF
Column: 10.1074_M116.740308_jbc.M116.740308-1.xlsx-Supplemental_Table_5-Unnamed_1
Caption: Supplemental Data

Paper: PMC5016147
